Paper: PMC7002978
Gene lists read by software from the paper's tables and supplementary files (Rummagene). Names were converted to human gene symbols, whatever the organism studied; row order is not kept.

Column: mmr-21-03-1181.nxml--Gene
Caption: GAPDH, IL-6, IL-10, IL-12α, IL-23α, TGF-β, TNF-α, and Toll-like receptor (TLR)2, TLR3, and TLR4 (**Table I**)  List of primersIL-6IL-10IL-12αTNF-αTLR2TLR3TLR4Foxp3TGF-βGAPDH
Genes (6): GAPDH, IL10, IL6, TLR2, TLR3, TLR4
